Gene lists read by software from the paper's tables and supplementary files (Rummagene). Names were converted to human gene symbols, whatever the organism studied; row order is not kept.

Genes (1654): A2ML1 AAAS AAMP AAR2 AASDHPPT AASS ABCB10 ABCD3 ABCE1 ABCF1 ABCF2 ABHD12 ABHD16A ABI1 ACACA ACADM ACADSB ACAT1 ACOT8 ACOT9 ACP1 ACSL1 ACSL3 ACTA1 ACTB ACTBL2 ACTL6A ACTR1A ACTR2 ADAMTS1 ADAR ADSL AFG2A AFG2B AFG3L2 AGK AHCYL1 AHSA1 AIFM1 AIMP1 AIP AK6 AKAP10 AKAP8 AKAP8L ALDH18A1 ALDH1B1 ALDH1L1 ALDH3A2 ALG1 ALG13 ALYREF AMBRA1 ANAPC10 ANAPC7 ANGEL1 ANK2 ANKRD28 ANKRD52 ANKRD54 ANXA2 AP1M1 AP3S1 APBB1 APOBEC3C APRT ARAF ARCN1 ARF1 ARF4 ARF5 ARFGEF2 ARHGEF2 ARIH1 ARL1 ARL10 ARL8A ARL8B ARMCX3 ARMCX5 ASCC2 ASF1A ASNS ASPH ASS1 ATAD1 ATAD2B ATAD3A ATAD3B ATG9A ATL2 ATL3 ATP1A1 ATP2A2 ATP2B1 ATP2C1 ATP5F1A ATP5F1B ATP5F1C ATP5F1D ATP5MF ATP5MK ATP5PB ATP5PO ATP6V1A ATXN10 ATXN2 ATXN2L AUP1 AURKB AZGP1 BABAM1 BAG1 BAG2 BAG3 BAG4 BAG5 BBS7 BBX BCAS2 BCKDHA BLM BLMH BMS1 BOLA2 BRIX1 BSG BUB3 BYSL C1QBP C1orf35 C2CD2L C4orf54 C5orf15 C6orf120 C8orf33 CAD CALM3 CALU CAND1 CAND2 CANX CAPN1 CAPN2 CAPZA1 CAPZB CARM1 CASP14 CASZ1 CBS CBX3 CCAR2 CCDC137 CCDC47 CCDC59 CCDC8 CCDC85C CCNT1 CCT2 CCT3 CCT4 CCT5 CCT6A CCT7 CCT8 CCZ1 CDC23 CDC42EP1 CDC45 CDC5L CDC7 CDC73 CDIPT CDK1 CDK12 CDK4 CDK5 CDK5RAP1 CDK9 CDKN2A CEBPZ CENPA CEP170 CEP55 CEP78 CEPT1 CFL1 CHAF1B CHCHD3 CHCHD4 CHD1 CHD1L CHFR CHLSN CHTF18 CHTOP CIAO1 CIAO2B CISD1 CIZ1 CKAP2 CKAP4 CLN6 CLNS1A CLP1 CLPX CLTC CMAS CMSS1 CNIH4 CNNM3 CNNM4 CNOT8 CNP COG4 COPA COPB1 COPB2 COPE COPG1 COPG2 COPS4 COQ5 COQ8A COX15 COXFA4 CPSF1 CPSF2 CPSF3 CPSF4 CPT1A CPVL CSDE1 CSE1L CSNK1E CSNK2A3 CSNK2B CSTA CSTF1 CTBP1 CTBP2 CTC1 CTCF CTPS1 CTPS2 CTSB CTSC CTSD CTU1 CUL1 CUL7 CYBC1 CYC1 CYFIP1 DAGLB DAP3 DARS1 DARS2 DBN1 DBT DCAF10 DCAF11 DCAF16 DCAF7 DCAF8 DCD DCTN1 DCTPP1 DDB1 DDX1 DDX17 DDX18 DDX19A DDX20 DDX21 DDX24 DDX31 DDX39A DDX3X DDX41 DDX47 DDX5 DDX50 DDX51 DDX52 DDX54 DDX55 DDX56 DDX6 DECR1 DECR2 DENND11 DFFA DGKE DHCR24 DHCR7 DHPS DHRS7B DHX15 DHX30 DHX32 DHX36 DHX37 DHX40 DHX57 DHX9 DIAPH1 DICER1 DIMT1 DIS3 DKC1 DLD DLST DMAC2 DNAAF5 DNAH5 DNAJA1 DNAJA2 DNAJA3 DNAJA4 DNAJB11 DNAJB12 DNAJB2 DNAJB4 DNAJB5 DNAJB6 DNAJC10 DNAJC11 DNAJC16 DNAJC7 DNAJC9 DOCK7 DPM1 DPYSL2 DPYSL4 DPYSL5 DROSHA DSC1 DSG1 DSN1 DSP DSTN DTWD2 DVL2 DYNC1I2 DYNC1LI1 DYNLT1 DYNLT2B EBNA1BP2 EBP ECD ECHDC1 ECT2 EDC4 EEF1A1 EEF1B2 EEF1D EEF1E1 EEF1G EEF2 EFTUD2 EGLN1 EGLN3 EHD4 EIF2B4 EIF2S2 EIF2S3 EIF3D EIF3E EIF3I EIF4A1 EIF4A3 EIF4E EIF5A2 EIF6 ELAC2 ELAVL1 ELOB ELOC ELP1 ELP3 EMD ENO1 ENTR1 EPRS1 ERH ERI1 ERLIN1 ERLIN2 ESCO2 ESYT2 ETFA EVI5L EWSR1 EXD2 EXOC4 EXOSC1 EXOSC10 EXOSC2 EXOSC3 EXOSC4 EXOSC6 EXOSC7 EXOSC8 FAF2 FAHD1 FAHD2A FAM120A FANCD2 FAR1 FARS2 FARSA FARSB FASN FAU FBL FBLL1 FBXL12 FBXL3 FBXO44 FBXW8 FCSK FDPS FECH FEN1 FHL3 FIP1L1 FKBP4 FKBP5 FKBP8 FLAD1 FLT4 FMR1 FOXJ3 FTH1 FTSJ3 FUBP3 FXR1 FXR2 G3BP2 GADD45GIP1 GAK GALK1 GANAB GAPDH GAPVD1 GAR1 GARS1 GART GBF1 GCAT GCDH GCN1 GEMIN2 GEMIN4 GET1 GFPT1 GFPT2 GGCT GGT7 GHITM GIGYF2 GINS1 GINS3 GINS4 GLDC GLO1 GLUD1 GMDS GMPPA GMPPB GMPS GNAI3 GNAS GNB1L GNB2 GNE GNL2 GNL3 GNL3L GNPAT GPATCH11 GPATCH4 GPN1 GPN3 GPRASP2 GPX1 GPX4 GPX8 GRWD1 GSDMA GSPT1 GTF2I GTF3C1 GTF3C2 GTF3C3 GTF3C4 GTF3C5 GTPBP1 GTPBP2 GTPBP4 GTSE1 GYS1 H1-0 H1-10 H1-2 H1-4 H2AC14 H2BC13 H2BC21 H3C15 H4C1 HACD3 HACL2 HADHA HADHB HAT1 HAUS5 HAUS6 HAUS8 HAX1 HCFC1 HDAC1 HDAC2 HDAC6 HDDC2 HDHD5 HEATR1 HERC3 HERC4 HERC5 HIGD1A HJURP HK1 HK2 HLA-B HLA-C HLTF HMCES HMGCS1 HNRNPA0 HNRNPA1 HNRNPA2B1 HNRNPA3 HNRNPAB HNRNPC HNRNPD HNRNPDL HNRNPF HNRNPH1 HNRNPH2 HNRNPK HNRNPL HNRNPLL HNRNPM HNRNPR HNRNPU HNRNPUL1 HNRNPUL2 HP1BP3 HPRT1 HSD17B10 HSD17B11 HSD17B12 HSDL2 HSP90AA1 HSP90AB1 HSPA1B HSPA1L HSPA2 HSPA4 HSPA4L HSPA5 HSPA6 HSPA8 HSPA9 HSPB1 HSPB8 HSPBP1 HSPD1 HSPH1 HUWE1 IARS1 IARS2 ICMT IDH2 IDH3A IDH3B IFRD1 IGBP1 IGF2BP1 IGF2BP2 IGF2BP3 IGHMBP2 IK IKBKG ILF2 ILF3 ILK IMMT IMPA1 IMPDH1 IMPDH2 INO80 INPP5K IPO4 IPO7 IPO9 IQGAP3 IQSEC1 IRAK1 IRS4 ISX ISYNA1 ITM2C ITPA ITPK1 ITPRIP JUP KANK2 KARS1 KDELR2 KDM1A KDM5C KHDRBS1 KHSRP KIF11 KIF18A KIF18B KIF1A KIF21A KIF2A KIF2C KIF5B KIFC1 KLHL21 KLHL34 KNOP1 KPNA1 KPNA2 KPNA3 KPNA4 KPNA6 KPNB1 KRI1 KRR1 KRT1 KRT18 KRT6B L2HGDH LAGE3 LANCL2 LARP1 LARP1B LARP4 LARP4B LARP7 LARS1 LAS1L LBR LDHA LDHB LEMD3 LENG8 LGALS7 LIG3 LIMA1 LIN7C LLGL1 LMNA LMNB1 LOC102724594 LPCAT1 LRPPRC LRRC1 LRRC40 LRRC41 LRRC47 LRRC59 LRRC7 LSG1 LSM12 LTV1 LUC7L LUC7L2 LUC7L3 LYAR LYPLA2 LZIC MAGEA9 MAGED1 MAGED2 MAGED4 MAGT1 MAIP1 MAP2K3 MAP7 MAP7D1 MAP7D2 MAP7D3 MAPK1 MAPK14 MAPK3 MAPK6 MAPK9 MARCHF7 MARK2 MARK3 MARS1 MASTL MAT2A MATR3 MAVS MAZ MBOAT7 MCCC1 MCCC2 MCM10 MCM2 MCM3 MCM4 MCM5 MCM6 MCM7 MCMBP MCTS1 MCU MED4 MEIOC MELK MEN1 MEPCE METTL13 METTL3 MGST3 MICU1 MKI67 MLF1 MLF2 MLLT11 MLST8 MMS19 MOGS MOSPD1 MOV10 MRE11 MRI1 MRM3 MRPL11 MRPL12 MRPL13 MRPL15 MRPL16 MRPL19 MRPL20 MRPL22 MRPL23 MRPL24 MRPL27 MRPL28 MRPL37 MRPL38 MRPL39 MRPL4 MRPL43 MRPL47 MRPL49 MRPL53 MRPL58 MRPL9 MRPS10 MRPS11 MRPS12 MRPS14 MRPS15 MRPS16 MRPS17 MRPS18A MRPS18B MRPS18C MRPS2 MRPS21 MRPS22 MRPS23 MRPS24 MRPS25 MRPS26 MRPS27 MRPS28 MRPS31 MRPS34 MRPS35 MRPS5 MRPS6 MRPS7 MRPS9 MSH2 MSH6 MSI1 MSI2 MSTO1 MT-ATP6 MT-CO2 MTA2 MTCH1 MTCH2 MTCL3 MTDH MTHFD1 MTHFD1L MTMR4 MTREX MYBBP1A MYEF2 MYH10 MYH11 MYH9 MYL12A MYL6 MYLK MYO6 N4BP2L2 NAA11 NACA NAMPT NAP1L1 NAP1L4 NARS1 NAT10 NBN NCAPD3 NCAPG NCAPG2 NCAPH2 NCBP1 NCCRP1 NCKAP1 NCLN NDUFA10 NDUFAF7 NDUFB10 NDUFS1 NDUFS2 NDUFS3 NDUFS7 NDUFS8 NEFL NEFM NEURL4 NFXL1 NHLRC2 NIFK NIP7 NIPSNAP1 NIPSNAP2 NKIRAS2 NKRF NLRC5 NME1 NME2 NME3 NOB1 NOC2L NOC4L NOL6 NOL9 NOM1 NONO NOP14 NOP16 NOP2 NOP56 NOP58 NOTCH2 NPEPPS NPM1 NPM3 NPTN NSF NSMCE3 NSMCE4A NSUN2 NSUN4 NSUN5 NTPCR NUBP2 NUCLEOLIN NUDC NUDT11 NUP107 NUP133 NUP153 NUP155 NUP160 NUP188 NUP205 NUP214 NUP43 NUP50 NUP62 NUP85 NUP88 NUP93 NUP98 NXF1 OAT OBI1 OBSL1 OGDH OLA1 ORC3 ORMDL1 OSGEP OTULIN OXA1L P4HA1 PABPC1 PABPC4 PADI2 PAF1 PANK4 PARN PARP1 PARP2 PARS2 PATL1 PATZ1 PC PCBP1 PCBP2 PCCB PCK2 PCMT1 PCNA PDCD11 PDCD2L PDCL PDHA1 PDHB PDK3 PDLIM5 PDLIM7 PDP1 PDPR PDXP PDZD7 PELO PES1 PEX1 PEX14 PEX19 PFAS PFDN2 PFKFB3 PFKL PFKM PFKP PGAM5 PGM3 PGRMC1 PHB1 PHB2 PHF6 PHF8 PHGDH PHKA1 PHKA2 PHKB PHKG2 PHLDB3 PIGT PINX1 PIP5K1A PJA1 PJA2 PKM PKN3 PKP2 PKP4 PLAA PLCB3 PLK1 PLPP6 PLRG1 PLS3 PM20D2 PML PNMA2 PNO1 PNPLA6 POLA2 POLD1 POLD2 POLD3 POLDIP2 POLQ POLR1B POLR1C POLR1E POLR2B POLR2E POLR2H POLR3A POLRMT POM121C PON2 POP1 PPA2 PPAN PPAT PPM1A PPM1F PPM1G PPP1CA PPP1CB PPP1CC PPP1R13L PPP1R15B PPP2CA PPP2CB PPP2R1A PPP2R2A PPP3CA PPP4C PPP5C PPP6C PPP6R1 PPP6R2 PPP6R3 PPT1 PPTC7 PRAME PRC1 PRDX1 PRDX2 PRDX3 PRDX4 PRDX6 PREB PRKAA1 PRKAA2 PRKAB1 PRKAG1 PRKD2 PRKDC PRKRA PRMT1 PRMT5 PRMT6 PRMT9 PRORP PRPF19 PRPF4 PRPF6 PRPF8 PRPS1 PRPS2 PRPSAP1 PRSS3 PSMA1 PSMA3 PSMA5 PSMA6 PSMA7 PSMB2 PSMB4 PSMB5 PSMC1 PSMC2 PSMC3 PSMC4 PSMC5 PSMC6 PSMD10 PSMD2 PSMD3 PSMD4 PSMD8 PSMD9 PSME3 PTBP1 PTCD3 PTDSS1 PTDSS2 PTGES3 PTK7 PTPN1 PTPN18 PTPRK PUM1 PURA PURB PWP1 PWP2 PYCR1 PYCR2 PYCR3 PYGB PYGL QARS1 QNG1 QPCTL RAB13 RAB14 RAB18 RAB1B RAB21 RAB32 RAB34 RAB3B RAB5A RAB5C RAB6A RAC1 RAC3 RACK1 RAD17 RAD50 RAD51 RADX RAE1 RAF1 RALA RAN RANBP17 RANBP2 RANGAP1 RAP1B RAP2C RARS1 RB1 RB1CC1 RBBP4 RBBP7 RBFOX1 RBM10 RBM14 RBM17 RBM22 RBM25 RBM27 RBM28 RBM34 RBM39 RBM4 RBM7 RBMX RBX1 RCC2 RCCD1 RCL1 RCN1 RCN2 RECQL4 REPIN1 REXO4 RFC1 RFC2 RFC3 RFC4 RFC5 RHBDD2 RHOA RHOT1 RHOT2 RIOK2 RMDN3 RMI1 RMI2 RMND5A RMP64 RNASEL RNF126 RNF138 RNF2 RNH1 RO60 RPA1 RPA2 RPA3 RPAP1 RPL10 RPL10A RPL11 RPL12 RPL13 RPL13A RPL14 RPL15 RPL17 RPL18 RPL18A RPL19 RPL21 RPL22 RPL22L1 RPL23 RPL23A RPL24 RPL26 RPL26L1 RPL27 RPL27A RPL28 RPL29 RPL3 RPL30 RPL31 RPL32 RPL34 RPL35 RPL35A RPL36 RPL36A RPL36AL RPL37A RPL38 RPL4 RPL5 RPL6 RPL7 RPL7A RPL8 RPL9 RPLP0 RPLP1 RPLP2 RPN1 RPN2 RPP30 RPP40 RPS10 RPS11 RPS12 RPS13 RPS14 RPS15 RPS15A RPS16 RPS17 RPS18 RPS19 RPS2 RPS20 RPS23 RPS24 RPS25 RPS26 RPS27 RPS27L RPS29 RPS3 RPS3A RPS4X RPS5 RPS6 RPS6KA4 RPS6KA6 RPS7 RPS8 RPS9 RPSA RPTOR RRAGA RRAGC RRAS2 RRM2 RRP1 RRP12 RRP15 RRP1B RRP7A RRP8 RSBN1 RSL1D1 RTCB RTKN RTRAF RUVBL1 RUVBL2 S100A7 S100A8 S100A9 SAAL1 SACK1H SAE1 SALL2 SAMHD1 SAR1A SARS1 SARS2 SART1 SART3 SAV1 SBSN SCAMP3 SCD5 SCO1 SCO2 SCRIB SDF2L1 SDF4 SDHA SDHB SEC13 SEC16A SEC61A1 SEC61B SECISBP2 SEH1L SENP1 SERBP1 SERPINB12 SERPINB3 SERPINB4 SERPINH1 SF3A3 SF3B1 SF3B2 SF3B3 SF3B4 SF3B6 SFN SFXN1 SFXN2 SFXN4 SGK3 SGPL1 SGSM3 SHCBP1 SHMT2 SHROOM3 SIRT1 SKIC8 SKP1 SLC16A1 SLC1A5 SLC25A1 SLC25A10 SLC25A11 SLC25A12 SLC25A13 SLC25A15 SLC25A21 SLC25A22 SLC25A24 SLC25A3 SLC25A36 SLC25A4 SLC25A5 SLC25A6 SLC27A4 SLC30A7 SLC33A1 SLC35E1 SLC35F6 SLC39A7 SLC39A9 SLC3A2 SLC52A3 SLC7A5 SLIRP SLITRK6 SLX4 SMARCAL1 SMC1A SMC2 SMC3 SMC4 SMIM8 SMN1 SMPD4 SMTN SNRNP200 SNRNP70 SNRPA1 SNRPB2 SNRPD2 SNRPD3 SNRPE SNRPF SNRPN SNU13 SORT1 SPART SPATS2L SPIDR SPNS1 SPTLC1 SQSTM1 SRBD1 SRM SRP14 SRP68 SRP9 SRPK1 SRPK2 SRPRB SRRM1 SRSF1 SRSF2 SRSF3 SRSF4 SRSF5 SRSF6 SRSF7 SRSF9 SSB SSBP1 SSR1 SSR4 SSRP1 STARD3NL STAU1 STAU2 STEAP3 STIP1 STK11IP STK3 STK39 STOM STOML2 STRAP STRBP STT3A STT3B STUB1 STX17 SUCLA2 SUCLG1 SUFU SUGP2 SUMO1 SURF4 SV2A SWSAP1 SYNCRIP SYNGR3 SYPL1 TAF10 TAF6L TARBP2 TARDBP TARS2 TATDN2 TBC1D15 TBCB TBL2 TBL3 TCF25 TCP1 TCP11L1 TDRKH TECR TELO2 TERF2 TFAM TFB1M TFIP11 TGM1 THEM6 THNSL1 THOC3 THTPA THUMPD3 TIMM21 TIMM23 TIMM29 TIMM50 TIMMDC1 TIPRL TKT TMCO1 TMED1 TMED10 TMEM11 TMEM165 TMEM209 TMEM33 TMEM70 TMPO TMTC3 TMX3 TNPO1 TOE1 TOMM22 TONSL TOP1 TOP2A TOP3B TP53 TP73 TPP1 TRABD TRAFD1 TRAP1 TRIM25 TRIM28 TRIM32 TRIM4 TRIM56 TRIP13 TRIP4 TRIP6 TRMT1L TRMT2A TSC2 TSC22D3 TSEN34 TSLIG3A TSLIG3B TSPYL1 TSR1 TSSC4 TTC27 TTC4 TTK TTN TUBA1A TUBA1B TUBA4A TUBAL3 TUBB TUBB2A TUBB2B TUBB3 TUBB4A TUBB4B TUBB6 TUBB8 TUBG1 TUBGCP2 TUBGCP6 TUFM TXN U2AF2 U2SURP UBA52 UBAC2 UBAP2L UBE2Q1 UBE3C UBR5 UBXN1 UCK2 UGDH UIMC1 UMPS UPF1 UPF3B UQCRC2 USP11 USP15 USP18 USP7 USP9X UTP14A UTP15 UTP18 UTP4 VAMP7 VAPA VARS1 VAT1 VCP VDAC1 VDAC2 VDAC3 VIM VPS16 VPS18 VPS33A VPS41 VPS4A VSIG8 WAPL WARS1 WDCP WDHD1 WDR1 WDR12 WDR26 WDR3 WDR33 WDR36 WDR45 WDR5 WDR59 WDR6 WDR75 WDR76 WDR77 WDTC1 WIZ WT1 XPO1 XPOT XRCC5 XRCC6 XRN1 XRN2 YARS1 YARS2 YBX1 YBX3 YIF1A YIPF5 YME1L1 YTHDC2 YTHDF1 YTHDF2 YWHAB YWHAE YWHAG YWHAH YWHAQ YWHAZ YY1 ZBTB21 ZC3H18 ZC3H8 ZC3HAV1 ZCCHC8 ZEB1 ZFP91 ZFR ZKSCAN1 ZKSCAN8 ZMYM2 ZMYM3 ZNF146 ZNF184 ZNF212 ZNF24 ZNF281 ZNF316 ZNF320 ZNF326 ZNF346 ZNF384 ZNF446 ZNF512 ZNF574 ZNF598 ZNF629 ZNF703 ZNF746 ZNF768 ZNF804B ZNF805 ZNG1A ZNG1B ZNHIT6 ZSWIM7
Column: mmc4.xlsx-TOP3A-Soluble-Prey; mmc4.xlsx-TOP3A-Soluble-PreyGene; mmc5.xlsx-TOP3A-Soluble-prey; mmc5.xlsx-TOP3A-Soluble-preyGene; mmc7.xlsx-TOP3A-Soluble-Prey; and 3 more

Genes (352): ACACA ACAD9 ACOT1 ACTA1 ACTBL2 ACTG1 ACTL6A ADAR AIFM1 ALOX12B ALYREF ANXA2 APRT ARG1 ARID1A ATAD3A ATAD3B ATP1A1 ATP5F1A ATP5F1C AURKB AZGP1 BAG2 BLMH BSG BSN BYSL C1QBP CAD CALML5 CAPRIN1 CAT CBX3 CCAR2 CCT3 CCT8 CDSN CHAMP1 CHD1 CHTOP CIZ1 CSTA CTNNB1 DACH1 DCD DDX1 DDX17 DDX21 DDX39A DDX3X DDX41 DDX5 DHX15 DHX9 DMAP1 DNAJA1 DNAJA2 DNAJB6 DSC1 DSC3 DSG1 DSG2 DSP ECM1 EEF1A1 EEF1G EEF2 EIF4A3 ELAVL1 EMD EMG1 EPRS1 ERH ERLIN2 ETFA FABP5 FARSA FBL FBLL1 FMR1 FUBP3 FUS FXR1 FXR2 GALC GAPDH GCN1 GNAS GTF2I H1-2 H2AC14 H2AZ2 H2BC13 H2BC21 H4C1 HAL HDAC1 HDAC2 HEATR1 HECTD3 HK1 HK2 HMGN1 HNRNPA0 HNRNPA1 HNRNPA2B1 HNRNPA3 HNRNPAB HNRNPC HNRNPD HNRNPDL HNRNPF HNRNPH1 HNRNPH3 HNRNPK HNRNPL HNRNPM HNRNPR HNRNPU HNRNPUL2 HSP90AB1 HSPA1B HSPA5 HSPA6 HSPA8 IARS1 IDH3G IGF2BP1 IGF2BP2 ILF2 ILF3 INTS3 IRS4 JUP KDM1A KHDRBS1 KPNA2 KPNB1 KRT1 KRT6B LBR LGALS7 LMNA LMNB1 LMNB2 LRP1B LRPPRC LYAR MAGED2 MATR3 MBD3 MCCC2 MCM4 MCM7 MEN1 MOB4 MRE11 MTA2 MYBBP1A MYEF2 NCBP1 NCCRP1 NCOA5 NME1 NME2 NME3 NONO NOP2 NOP56 NOP58 NPM1 NUP153 NUP205 NUP214 NUP62 NUP88 NUP93 NUP98 OAT PARP1 PC PCBP2 PCCA PDHA1 PDS5B PGAM5 PHGDH PKM PKP1 PNO1 POLR1A POLR1B POLR1C POLR1E POLR2E POLR2H POLR3A POLR3E PPP1CB PPP1CC PPP6R2 PRDX1 PRDX4 PRH1 PRKDC PRMT5 PRPF19 PRPF6 PRPSAP1 PRRC2A PRRC2B PRRC2C PRSS3 PSMA6 PSMC1 PSMC2 PSMC4 PSMC5 PSMC6 PSMD1 PSMD14 PSMD2 PSMD3 PSMD6 RAD21 RAD50 RAE1 RALY RAN RANBP17 RBBP4 RBBP7 RBM14 RBM4 RBMX RCC1 RPL11 RPL13 RPL14 RPL22 RPL23 RPL27A RPL29 RPL31 RPL35 RPL4 RPL6 RPLP0 RPS10 RPS12 RPS13 RPS14 RPS15A RPS16 RPS17 RPS18 RPS19 RPS2 RPS20 RPS25 RPS27 RPS27A RPS3 RPS4X RPS5 RPS6 RPS6KA4 RPSA RRAS2 RSL1D1 RTCB RUVBL1 RUVBL2 S100A8 S100A9 SATB1 SEC61A1 SEMG1 SERPINB12 SERPINB3 SF3B1 SF3B2 SF3B3 SF3B6 SFPQ SHMT1 SHROOM3 SLC16A1 SLC25A11 SLC25A13 SLC25A3 SLC25A5 SLC25A6 SLIRP SMARCA1 SMARCA5 SMARCC1 SMARCE1 SMC1A SMC3 SMC4 SNRNP200 SNRPA1 SNRPB2 SNRPC SNRPD2 SNRPD3 SNRPN SRSF3 STAG2 STAT3 STAU1 SUZ12 SYNCRIP TAF15 TARDBP TBL3 TCP1 TDRD3 TECR TFB1M TGM3 THOC1 TIPRL TMPO TOMM22 TOP3A TRIM17 TRIM28 TSLIG3A TTLL11 TUBA1C TUBB TUBB2B TUBB4B TUFM TXN UBE2O VIM WDR18 WDR3 WDR77 WTAP XPO1 XRCC5 XRN2 YARS1 YBX1 YLPM1 ZC3H11A ZMYND8 ZNG1A
Column: mmc4.xlsx-TOP3B-Chromatin-Prey; mmc4.xlsx-TOP3B-Chromatin-PreyGene; mmc5.xlsx-TOP3B-Chromatin-prey; mmc5.xlsx-TOP3B-Chromatin-preyGene; mmc7.xlsx-TOP3B-Chromatin-Prey; and 3 more

Genes (1450): AAMP AAR2 AARS2 AASS ABCD3 ABCE1 ABCF2 ABI1 ACACA ACAD9 ACADM ACADSB ACOT8 ACOT9 ACSL1 ACSL3 ACTA1 ACTG1 ACTR2 ADAMTS1 ADAR ADCY6 ADSL AFG2A AFG2B AFG3L2 AGK AGO2 AGPS AHCYL1 AHSA1 AIFM1 AKAP10 AKAP8 AKAP8L ALDH18A1 ALDH1B1 ALDH1L1 ALDH2 ALDH3A2 ALG1 ALG13 ALYREF AMBRA1 ANAPC7 ANGEL2 ANK2 ANKRD28 AP2B1 AP2M1 APBB1 APOBEC3F ARAF ARCN1 ARF1 ARF4 ARF5 ARHGEF2 ARHGEF40 ARL1 ARL5B ARL8A ARMCX3 ARMCX5 ASCC1 ASCC2 ASH1L ASNS ASPH ASS1 ATAD1 ATAD3A ATAD3B ATG9A ATP1A1 ATP1A3 ATP2A2 ATP2C1 ATP5F1A ATP5F1B ATP5F1C ATP5F1D ATP5MF ATP5MK ATP5PB ATP5PO ATP6V1A ATPAF2 ATXN2 ATXN2L AUP1 AURKB AVEN BAG1 BAG2 BAG5 BBS7 BBX BCAS2 BMS1 BRCC3 BRIX1 BSG BSN BUB3 BYSL C11orf98 C1QBP C1orf35 C2orf68 C5orf15 C6orf120 CAD CALM3 CALU CAND1 CAPN1 CAPRIN1 CBR4 CCAR2 CCDC137 CCDC47 CCDC71L CCDC8 CCT2 CCT3 CCT4 CCT5 CCT6A CCT7 CCT8 CD2BP2 CDC42EP1 CDC45 CDC5L CDC7 CDC73 CDIPT CDK1 CDK12 CDK4 CDK5 CDK5RAP1 CDK9 CDKAL1 CDKN2A CEBPZ CEP170 CEP57 CEP78 CEPT1 CFAP141 CFL1 CHCHD2 CHCHD3 CHCHD4 CHD1 CHD1L CHLSN CHTF18 CHTOP CIAO1 CIAO2B CISD1 CIZ1 CKAP2 CKAP4 CLASP2 CLN6 CLNS1A CLP1 CLPX CMAS CMSS1 CMTM5 CNIH4 CNKSR3 CNP COPA COPB1 COPB2 COPG2 COQ8A COX15 COX6A1 COXFA4 CPSF1 CPSF3 CPT1A CPVL CSDE1 CSE1L CSNK2B CSTA CTBP1 CTBP2 CTCF CTPS1 CTPS2 CTSB CTSC CTU1 CUL1 CUL2 CWF19L1 CYBC1 CYC1 CYFIP1 DACT3 DAP3 DARS1 DARS2 DBT DCAF10 DCAF11 DCAF4 DCAF7 DCD DCTN1 DCTN4 DDB1 DDX1 DDX10 DDX17 DDX18 DDX19A DDX19B DDX20 DDX21 DDX24 DDX27 DDX39A DDX3X DDX41 DDX47 DDX5 DDX50 DDX52 DDX54 DDX55 DDX56 DDX6 DECR1 DENND11 DGKE DHCR7 DHRS7B DHX15 DHX30 DHX36 DHX37 DHX57 DHX9 DIAPH1 DICER1 DIMT1 DIS3 DKC1 DLAT DLD DMAC2 DNA2 DNAH3 DNAJA1 DNAJA2 DNAJA3 DNAJA4 DNAJB11 DNAJB12 DNAJB14 DNAJB2 DNAJB6 DNAJC10 DNAJC11 DNAJC16 DNAJC21 DNAJC7 DNAJC9 DPM1 DSC1 DSC3 DTL DTWD2 DVL2 DYNLL2 DYNLRB1 EARS2 EBNA1BP2 ECHDC1 ECT2 EEF1A1 EEF1G EEF2 EFTUD2 EGFL7 EGLN1 EIF2S2 EIF2S3 EIF3D EIF3I EIF4A1 EIF4A3 EIF4E2 EIF6 ELAC2 ELAVL1 ELOB ELOC ELP1 ELP2 ELP3 EMD ENO1 ENO2 EPRS1 ERAL1 ERBIN ERCC2 ERGIC2 ERH ERLIN1 ERLIN2 ESYT2 ETFA ETFB EWSR1 EXD2 EXOC4 EXOC8 EXOSC10 EXOSC2 EXOSC4 EXOSC6 FABP5 FAF2 FAHD1 FAHD2A FAM120A FAM193B FAM91A1 FANCD2 FANCI FAR1 FARSA FARSB FASN FASTKD5 FAU FBL FBLL1 FBP1 FBXL3 FBXO3 FBXO32 FDPS FECH FEN1 FHOD1 FIP1L1 FIZ1 FKBP8 FLAD1 FLII FLOT1 FMR1 FOXP1 FTH1 FTSJ3 FXR1 FXR2 G3BP2 GADD45GIP1 GALK1 GAN GANAB GAPDH GAR1 GARS1 GART GATD3 GCAT GCDH GCN1 GDAP1 GEMIN2 GEMIN4 GET1 GFPT1 GFPT2 GGT7 GIGYF2 GLUD1 GMDS GMPPA GMPPB GNAS GNB4 GNL3 GNL3L GPATCH4 GPN1 GPRASP2 GPX1 GPX4 GPX8 GRSF1 GRWD1 GSPT1 GTF3C1 GTF3C2 GTF3C3 GTF3C4 GTF3C5 GTPBP2 GTPBP4 GTPBP6 GUF1 H1-0 H1-10 H1-2 H1-3 H1-4 H2AC14 H2BC13 H2BC21 H3-5 H4C1 HACD3 HACL2 HADHA HADHB HAT1 HAUS5 HAX1 HCFC1 HDAC1 HDAC2 HDDC2 HECA HECTD3 HELZ HERC5 HIGD1A HJURP HK2 HLA-B HLA-C HLA-E HLTF HNRNPA0 HNRNPA1 HNRNPA2B1 HNRNPA3 HNRNPAB HNRNPC HNRNPD HNRNPF HNRNPH1 HNRNPH2 HNRNPK HNRNPL HNRNPM HNRNPR HNRNPU HNRNPUL1 HP1BP3 HPRT1 HPS6 HS2ST1 HSD17B10 HSD17B11 HSD17B12 HSDL2 HSP90AA1 HSP90AB1 HSPA1B HSPA4L HSPA5 HSPA6 HSPA8 HSPA9 HSPB1 HSPD1 HSPH1 IARS1 IARS2 ICMT IDH2 IDH3A IDH3B IDH3G IFT56 IGBP1 IGF2BP1 IGF2BP2 IGF2BP3 IGHMBP2 IKBKG IL1RAPL2 ILF2 ILF3 ILK IMMT IMPA1 IMPDH2 INTS6 IPO4 IPO5 IPO7 IPO9 IQGAP3 IQSEC1 IRAK1 IRS4 ISYNA1 ITPA JAK1 KCNIP3 KDELR2 KDM1A KDM3A KDM4A KEAP1 KHDRBS1 KHSRP KIDINS220 KIF13B KIF18B KIF1C KIF2A KIF2C KIF5B KIF7 KIFBP KLHDC10 KLHL34 KPNA2 KPNB1 KRAS KRI1 KRR1 KRT1 KRT18 L2HGDH LAGE3 LANCL1 LARP1 LARP4 LARP4B LARP7 LAS1L LBR LCT LDHA LDHB LENG8 LIG3 LIMD2 LLGL1 LMNA LMOD1 LNX2 LOC102724594 LPCAT1 LRP1B LRPPRC LRRC1 LRRC41 LRRC47 LSG1 LSM12 LSM14A LSM14B LSM4 LTV1 LUC7L LUC7L2 LUC7L3 LYAR MAD2L1 MAGED1 MAGED2 MAIP1 MAP1S MAP2K2 MAP2K3 MAP2K7 MAP7 MAP7D1 MAP7D2 MAP7D3 MAPK1 MARCHF7 MARS1 MAT2A MATR3 MAZ MCCC1 MCCC2 MCM3 MCM4 MCM5 MCM6 MCM7 MELK METTL13 METTL17 MGST3 MID1 MKRN2 MLEC MLF1 MLF2 MMS19 MOB4 MOGS MOV10 MPDU1 MRE11 MRM3 MRPL1 MRPL10 MRPL11 MRPL12 MRPL13 MRPL15 MRPL18 MRPL19 MRPL2 MRPL20 MRPL21 MRPL22 MRPL23 MRPL24 MRPL28 MRPL3 MRPL37 MRPL38 MRPL39 MRPL4 MRPL41 MRPL42 MRPL43 MRPL44 MRPL47 MRPL50 MRPL53 MRPL58 MRPL9 MRPS10 MRPS11 MRPS12 MRPS14 MRPS15 MRPS16 MRPS17 MRPS18A MRPS18B MRPS18C MRPS2 MRPS21 MRPS22 MRPS23 MRPS24 MRPS25 MRPS26 MRPS27 MRPS28 MRPS31 MRPS33 MRPS34 MRPS35 MRPS5 MRPS6 MRPS7 MRPS9 MSH2 MSH6 MSI1 MSI2 MSTO1 MT-CO2 MTCH1 MTCH2 MTDH MTFR1 MTHFD1 MTHFD1L MTHFD2 MTO1 MTR MTREX MYBBP1A MYEF2 MYH11 MYH9 MYL12A MYL6 MYO6 MYPN NACA NAMPT NAP1L1 NAP1L4 NAT10 NCAPG NCAPG2 NCAPH2 NCBP1 NCLN NDUFA10 NDUFA13 NDUFA8 NDUFA9 NDUFAF4 NDUFS2 NDUFS3 NDUFS7 NDUFS8 NEK7 NEK9 NFXL1 NHLRC2 NIFK NIP7 NIPSNAP1 NIPSNAP2 NKIRAS2 NKRF NME1 NME2 NME3 NOB1 NOC2L NOC3L NOL6 NOL9 NOM1 NONO NOP16 NOP2 NOP56 NOP58 NOP9 NPEPPS NPM1 NPM3 NSA2 NSF NSUN2 NTPCR NUBP2 NUBPL NUCLEOLIN NUP107 NUP153 NUP155 NUP160 NUP188 NUP205 NUP214 NUP42 NUP62 NUP88 NUP93 NUP98 NXF1 OAT OBI1 OBSL1 OLA1 ORMDL1 OSGEP OTUD4 OXA1L PABPC1 PABPC4 PANK4 PARP1 PASK PATZ1 PC PCBP1 PCBP2 PCCA PCCB PCK2 PCMT1 PCNA PDCD11 PDCD6 PDE4DIP PDHA1 PDHB PDLIM5 PDLIM7 PDXP PELO PES1 PET100 PEX14 PFAS PFKL PFKM PFKP PGAM5 PGM3 PGP PGRMC1 PHB1 PHB2 PHF10 PHF6 PHF8 PHGDH PHLDB3 PIK3R1 PIK3R2 PIK3R4 PJA1 PKM PKN3 PKP2 PLAT PLCXD2 PLEKHH3 PLOD1 PLPP6 PLRG1 PML PNKD PNPLA6 POLD1 POLD3 POLDIP2 POLR1B POLR1C POLR2B POLR2C POLR2E POLR2H POLR3A POLR3B POLR3E POLRMT POM121 POM121C PON2 POP1 POTEE POU2F3 PPA2 PPAN PPM1F PPM1G PPP1CB PPP1CC PPP1R35 PPP2CA PPP2R1A PPP2R2A PPP4C PPP6C PPP6R1 PPP6R2 PPP6R3 PPT1 PRDM10 PRDM5 PRDX1 PRDX2 PRDX3 PRDX4 PRDX6 PREB PRKD2 PRKDC PRMT1 PRMT5 PRORP PRPF19 PRPF40A PRPF6 PRPF8 PRPH PRPS1 PRPS2 PRPSAP1 PRRC2A PRRC2B PRSS3 PSMA1 PSMA2 PSMA3 PSMA4 PSMA5 PSMA6 PSMA7 PSMB1 PSMB2 PSMB3 PSMB5 PSMB6 PSMB7 PSMC1 PSMC2 PSMC3 PSMC4 PSMC5 PSMC6 PSMD1 PSMD10 PSMD11 PSMD13 PSMD14 PSMD2 PSMD3 PSMD4 PSMD6 PSMD7 PSMD8 PSMD9 PTCD3 PTDSS1 PTOV1 PTPN1 PTPN13 PTPRK PUF60 PUM1 PURA PURB PWP1 PXMP2 PYCR1 PYCR2 PYCR3 PYGM QARS1 QPCTL RAB10 RAB13 RAB1B RAB21 RAB32 RAB5C RAB6B RAB9A RACK1 RAD50 RADX RAE1 RAF1 RALGAPA2 RAN RANBP17 RANGAP1 RAP2C RAVER1 RB1 RBBP4 RBBP7 RBFOX2 RBM14 RBM17 RBM22 RBM25 RBM26 RBM27 RBM28 RBM34 RBM39 RBM4 RBMX RCC2 RCN1 RCN2 RECQL4 REPIN1 RER1 REXO4 RFC1 RFC2 RFC3 RFC4 RFC5 RHBDD2 RHOA RHOG RHOT1 RHOT2 RIOK1 RIOK3 RIOX2 RLIM RMI1 RMP64 RNASEL RNF10 RNF126 RNF138 RNF220 RNF5 RNH1 RO60 RPL10 RPL10A RPL11 RPL12 RPL13 RPL13A RPL14 RPL15 RPL17 RPL18 RPL18A RPL19 RPL21 RPL22 RPL22L1 RPL23 RPL23A RPL24 RPL26 RPL26L1 RPL27 RPL27A RPL28 RPL29 RPL3 RPL30 RPL31 RPL32 RPL34 RPL35 RPL35A RPL36 RPL36A RPL36AL RPL37A RPL38 RPL4 RPL5 RPL6 RPL7 RPL7A RPL8 RPL9 RPLP0 RPLP1 RPLP2 RPN1 RPN2 RPP30 RPS10 RPS11 RPS12 RPS13 RPS14 RPS15 RPS15A RPS16 RPS17 RPS18 RPS19 RPS2 RPS20 RPS23 RPS24 RPS25 RPS26 RPS27 RPS27A RPS27L RPS29 RPS3 RPS3A RPS4X RPS5 RPS6 RPS6KA4 RPS7 RPS8 RPS9 RPSA RPTOR RRAS2 RRP1 RRP12 RRP15 RRP1B RRP7A RRP8 RSAD1 RSL1D1 RTCB RTEL1 RTKN RTRAF RUVBL1 RUVBL2 S100A8 S100A9 SAAL1 SACK1H SAE1 SALL2 SAMHD1 SAMM50 SARS1 SART1 SAV1 SCAMP3 SCD SCO1 SCO2 SDCBP SDF4 SDHA SDHB SEC13 SEC16A SEC61A1 SEC61B SECISBP2 SEMG1 SENP1 SENP3 SERAC1 SERBP1 SERPINH1 SETD5 SF3A2 SF3B1 SF3B2 SF3B3 SF3B6 SFXN1 SFXN2 SFXN4 SGF29 SGPL1 SHMT1 SHMT2 SHROOM3 SIX1 SKIC2 SKIC3 SKP1 SLC16A1 SLC16A2 SLC1A5 SLC25A1 SLC25A10 SLC25A11 SLC25A12 SLC25A13 SLC25A14 SLC25A19 SLC25A21 SLC25A22 SLC25A24 SLC25A3 SLC25A30 SLC25A36 SLC25A4 SLC25A46 SLC25A5 SLC25A6 SLC27A4 SLC33A1 SLC35E1 SLC39A7 SLC39A9 SLC3A2 SLIRP SLX4 SMC1A SMC2 SMC3 SMC4 SND1 SNRNP200 SNRPA1 SNRPB2 SNRPD1 SNRPD2 SNRPD3 SNRPE SNRPN SP1 SP2 SP3 SPART SPHK2 SPNS1 SPTLC1 SQOR SQSTM1 SRBD1 SRM SRP14 SRP68 SRPK1 SRPK2 SRPRB SRR SRSF1 SRSF2 SRSF3 SRSF4 SRSF5 SRSF7 SRSF9 SSB SSBP1 SSR1 SSR4 ST7 STARD3NL STAT1 STAU1 STAU2 STK26 STK39 STOM STOML2 STRAP STRBP STT3A STT3B STUB1 STX17 SUCLA2 SUCLG1 SUCLG2 SUGP2 SUPT7L SURF4 SURF6 SV2A SYDE1 SYNCRIP SYNGR3 TACO1 TAF6L TAOK2 TARBP2 TARDBP TARS1 TARS2 TATDN2 TBL2 TBL3 TCAF1 TCEAL4 TCF25 TCOF1 TCP1 TCP11L1 TDRD3 TDRKH TECR TELO2 TEX10 TFB1M THOC3 THRAP3 THTPA THUMPD3 TIMM17B TIMM21 TIMM23 TIMM29 TIMM50 TIMMDC1 TIMP4 TIPRL TMCO1 TMED1 TMED10 TMED9 TMEM11 TMEM126B TMEM160 TMEM165 TMEM209 TMEM263 TMEM33 TMEM70 TMEM97 TMPO TMTC3 TMX3 TNPO1 TNRC6B TOE1 TOMM22 TOMM40 TOP1 TOP3A TOR1AIP1 TP53 TP53RK TPP1 TRABD TRAF4 TRAFD1 TRIM17 TRIM26 TRIM28 TRIM32 TRIM4 TRIM56 TRIP13 TRMT112 TRMT1L TRMT2A TRPM3 TRPV3 TSC2 TSLIG3A TSLIG3B TSR3 TSSC4 TTLL11 TUBA1A TUBA1C TUBA4A TUBAL3 TUBB TUBB2A TUBB2B TUBB3 TUBB4A TUBB4B TUBB6 TUBG1 TUBGCP2 TUBGCP6 TUFM TXN TYK2 U2AF2 UBAC2 UBAP2L UBE2O UBE3C UBN2 UBR5 UIMC1 UMPS UNC45A UNC80 UPF1 UPF3B UPK2 UQCRC2 UQCRQ USP11 USP27X USP7 USP9X UTP14A UTP15 UTP18 UTP4 VAPA VARS1 VAT1 VCP VDAC1 VDAC2 VDAC3 VEZF1 VIM VPS18 VPS4A WARS1 WDR3 WDR33 WDR5 WDR59 WDR6 WDR75 WDR76 WDR77 XIRP2 XPO1 XPOT XRCC3 XRCC5 XRCC6 XRN2 YARS1 YBEY YBX1 YBX3 YIPF5 YLPM1 YME1L1 YTHDC2 YTHDF2 YWHAB YWHAE YWHAG YWHAH YWHAQ YWHAZ YY1 YY1AP1 ZBTB10 ZBTB21 ZC3H18 ZC3HAV1 ZCCHC8 ZEB1 ZFP91 ZFR ZKSCAN1 ZKSCAN8 ZMYM4 ZNF121 ZNF146 ZNF24 ZNF281 ZNF316 ZNF324B ZNF326 ZNF346 ZNF384 ZNF48 ZNF503 ZNF511 ZNF512 ZNF526 ZNF572 ZNF574 ZNF579 ZNF593 ZNF598 ZNF629 ZNF655 ZNF668 ZNF703 ZNF766 ZNF768 ZNF787 ZNG1A ZNHIT6
Column: mmc4.xlsx-TOP3B-Soluble-Prey; mmc4.xlsx-TOP3B-Soluble-PreyGene; mmc5.xlsx-TOP3B-Soluble-prey; mmc5.xlsx-TOP3B-Soluble-preyGene; mmc7.xlsx-TOP3B-Soluble-Prey; and 3 more

Genes (547): ABCF1 ACAA1 ACACA ACACB ACAT1 ACTA1 ACTA2 ACTB ACTBL2 ACTC1 ACTG1 ACTG2 ACTL6A ACTR3C ADAR AFF1 AIFM1 ALYREF ANKHD1 AP1AR ARAF ARF1 ARF3 ARF5 ARID1A ARID1B ARID2 ATAD3B ATP12A ATP1A1 ATP1A2 ATP1A3 ATP1A4 ATP2A1 ATP2A2 ATP2A3 ATP4A ATP5F1A ATP5F1B ATP5F1C ATXN2L BAG2 BAG6 BCL7C BSG C1QBP C1S CAD CANX CAPRIN1 CBX3 CCDC86 CCT2 CCT3 CCT4 CCT5 CCT6A CCT6B CCT7 CCT8 CDC16 CDKN2A CFL1 CHCHD4 CHD1 CHD4 CIZ1 CKAP5 CLASP1 COL1A1 COPA CPSF1 CPVL CSTA CTNND1 CUL1 DAB2IP DACH1 DBN1 DCD DDB1 DDX1 DDX17 DDX21 DDX39B DDX3X DDX41 DDX47 DDX5 DDX6 DEK DHCR7 DHX15 DHX9 DLC1 DMAP1 DNAJA1 DNAJA2 DNAJA3 DNAJB2 DNAJB6 DNAJB8 DNAJC7 DNMT3A DPF2 DSC1 DSG1 DSG2 DSP EEF1A1 EEF1A2 EEF1E1 EEF1G EEF2 EFTUD2 EHMT1 EIF2S3 EIF3B EIF3F EIF3I EIF4A1 EIF4A3 EIF4G1 ELAVL1 ELOC EMD EPRS1 ERH ESYT2 ETFA FANCI FAR1 FASN FAU FBL FBLL1 FBXO31 FEN1 FLG2 FMR1 FUS FXR2 G3BP2 GALK1 GAPDH GATAD2A GATAD2B GCC1 GFAP GML GNAT1 GOLGA6L7 GRM5 GRTP1 GTF2I GTF3C3 GUCY1B1 H1-1 H1-2 H1-3 H1-4 H1-6 H2AC14 H2AC20 H2AZ2 H2BC13 H2BC21 H4C1 HBA1 HBA2 HBB HBD HBE1 HBG1 HBG2 HDAC1 HDAC2 HK1 HNRNPA0 HNRNPA1 HNRNPA2B1 HNRNPA3 HNRNPAB HNRNPC HNRNPD HNRNPF HNRNPH1 HNRNPK HNRNPL HNRNPM HNRNPR HNRNPU HRNR HSP90AA1 HSP90AB1 HSP90B1 HSPA1A HSPA1B HSPA1L HSPA2 HSPA5 HSPA6 HSPA8 HSPA9 HSPD1 IARS1 ICE1 IGF2BP1 IGF2BP3 IK ILF2 ILF3 IMPDH2 INO80 INTS3 IRS4 JUP KARS1 KDM1A KHDRBS1 KPNA2 KPNB1 KRT1 KRT10 KRT12 KRT13 KRT14 KRT15 KRT16 KRT17 KRT18 KRT19 KRT2 KRT20 KRT222 KRT24 KRT25 KRT26 KRT27 KRT28 KRT3 KRT31 KRT32 KRT33B KRT35 KRT36 KRT37 KRT38 KRT4 KRT5 KRT6A KRT6B KRT6C KRT7 KRT73 KRT74 KRT75 KRT76 KRT77 KRT79 KRT8 KRT80 KRT9 LAMTOR1 LDHA LDHAL6A LDHB LDHC LGALS3BP LGALS7 LGR6 LMNB1 LRPPRC LRRC30 LSM12 MADD MAGED2 MASP1 MATR3 MCCC1 MCCC2 MCM10 MCM2 MCM4 MCM6 MDC1 METTL26 MIB1 MLF2 MRPL47 MTA1 MTA2 MTF2 MTHFD1 MUC19 MYH9 MYL12A MYL12B MYL6 MYL6B MYL7 MYO1E NCBP1 NCOA5 NDUFA9 NEFH NLRC5 NMD3 NME1 NOL6 NOLC1 NONO NOP2 NOP56 NOP58 NPM1 NTPCR NUP214 NUP88 NUP98 PARP1 PC PCBP1 PCBP2 PCBP3 PCCA PCCB PCMT1 PDS5B PFDN1 PFDN2 PFDN4 PGAM5 PHGDH PKLR PKM PNO1 POLR1A POLR1B POLR1C POLR1G POLR2E POLR2H POTEE POTEF POTEI POTEJ PPIA PPP1CA PPP1CB PPP1CC PRDX1 PRKDC PRPF19 PRSS3 PSMC1 PSMC2 PSMC3 PSMC4 PSMC5 PSMD1 PSMD11 PSMD13 PSMD2 PSMD3 PSMD6 PSMG1 RACK1 RAD21 RADIL RAN RANBP2 RARS1 RBBP4 RBBP7 RBM39 RBM4 RBMX RCC1 RCL1 RCN2 RIF1 RNF2 RPL10A RPL11 RPL13 RPL14 RPL22 RPL23 RPL23A RPL31 RPL35 RPL37A RPL38 RPL39 RPL4 RPL7 RPLP0 RPLP1 RPLP2 RPN1 RPS10 RPS10-NUDT3 RPS11 RPS12 RPS13 RPS14 RPS16 RPS17 RPS18 RPS19 RPS2 RPS20 RPS23 RPS24 RPS25 RPS26 RPS27 RPS27A RPS27L RPS29 RPS3 RPS4X RPS4Y1 RPS4Y2 RPS5 RPS7 RPSA RTCB RUVBL1 RUVBL2 SAFB SATB2 SCAF4 SCML2 SCN2A SCO2 SERBP1 SF3A1 SF3A3 SF3B1 SF3B2 SF3B3 SF3B4 SHLD2 SHROOM3 SIN3A SKP1 SLC1A5 SLC25A11 SLC25A13 SLC25A3 SLC25A31 SLC25A4 SLC25A5 SLC25A6 SLTM SMARCA4 SMARCA5 SMARCB1 SMARCC1 SMARCC2 SMARCD1 SMARCD2 SMARCE1 SMC1A SMC3 SMC4 SMIM23 SNRNP200 SNRPA1 SNRPB2 SNRPD1 SNRPD2 SNRPD3 SP1 SPEN SRCAP SSR4 STAG2 SUDS3 SYMPK TAF15 TARDBP TBC1D4 TCP1 TIMM50 TMPO TNFRSF10B TOMM22 TOP2A TP53BP1 TRIM28 TSLIG3A TTC6 TTLL4 TUBA1A TUBA1B TUBA1C TUBA3C TUBA3D TUBA3E TUBA4A TUBA4B TUBA8 TUBAL3 TUBB TUBB1 TUBB2A TUBB2B TUBB3 TUBB4A TUBB4B TUBB6 TUBB8 TUFM TXN UBA52 UBB UBC UBL4A USO1 USP10 USP11 USP48 UTP14A VIM VPS72 WDR3 WDR48 WDR5 WTAP XRCC5 XRN2 YBX1 YBX3 YEATS2 YEATS4 YTHDF2 YWHAE YWHAQ YWHAZ YY1 YY2 ZBTB33 ZC3H11A ZNF90
Column: mmc6.xlsx-Input_for_TOP1_Chromatin-GFP

Paper: PMC12603752 (part 2 of 8)
